Paper: PMC9121856
Gene lists read by software from the paper's tables and supplementary files (Rummagene). Names were converted to human gene symbols, whatever the organism studied; row order is not kept.

Column: Data_Sheet_1.docx-0-Genes
Caption: and β-actin were used as reference genes. Primers for the genes are listed in **Supplementary Table 1**  Click here for additional data file
Genes (8): HSPA5, DDIT3, GPX4, SEPHS2, ATF6, SELENOW, SELENOS, SELENOP
